Paper: PMC6890825
Gene lists read by software from the paper's tables and supplementary files (Rummagene). Names were converted to human gene symbols, whatever the organism studied; row order is not kept.

Column: fnana-13-00094.nxml--Gene
Caption: claustrum samples (9,591 genes, pFDR < 0.05). The top 20 genes are presented in **Table 6**  Top 20 enriched genes in the adult claustrumNR4A2SLC17A8ANXA1NTNG2RGS12UCMASMIM32STT3BGNB4DCSTAMPL1TD1GPD2SMYD1SPATA19TPMTTHTPAC1QL4STK32BLAIR2PLA2G4A
Genes (20): TPMT, NTNG2, PLA2G4A, SMIM32, LAIR2, GNB4, NR4A2, L1TD1, THTPA, GPD2, C1QL4, SPATA19, RGS12, STT3B, UCMA, STK32B, SLC17A8, SMYD1, ANXA1, DCSTAMP
